Paper: PMC7997267
Gene lists read by software from the paper's tables and supplementary files (Rummagene). Names were converted to human gene symbols, whatever the organism studied; row order is not kept.

Column: antioxidants-10-00363.nxml--Target_Gene
Genes (8): FTMT, SLC25A28, CAT, NFS1, FECH, SOD2, HMOX1, IL4
